Paper: PMC12559205
Gene lists read by software from the paper's tables and supplementary files (Rummagene). Names were converted to human gene symbols, whatever the organism studied; row order is not kept.

Column: 41598_2025_21559_MOESM1_ESM.docx-0-ALK
Genes (13): ACTN4, ATM, BRIP1, CHEK2, EP300, FH, KDR, MED12, NF2, PALB2, PRKCI, SETBP1, STK11

Column: 41598_2025_21559_MOESM1_ESM.docx-0-BRAF
Genes (13): AKT2, ATRX, CARD11, CREBBP, EPCAM, FLT3, KEAP1, MLH1, NFE2L2, PBRM1, PTCH1, SETD2, TERT

Column: 41598_2025_21559_MOESM1_ESM.docx-0-EGFR
Genes (13): AKT3, AXIN1, CCND1, CRKL, EZH2, GNAS, KMT2D, MSH2, NOTCH1, PDGFRB, PTEN, SMAD4, TP53

Column: 41598_2025_21559_MOESM1_ESM.docx-0-ERBB2
Genes (13): APC, BAP1, CD274, CSF1R, FANCA, GRIN2A, MAP2K4, MSH6, NOTCH2, PIK3R1, RAC1, SMARCA4, TSC1

Column: 41598_2025_21559_MOESM1_ESM.docx-0-MET
Genes (13): ARAF, BARD1, CD79B, CUL3, FANCD2, IGF1R, MAP3K1, MYC, NOTCH3, PIK3R2, RAC2, SMARCB1, TSC2

Column: 41598_2025_21559_MOESM1_ESM.docx-0-RET
Genes (13): ARID1A, BCL2L11, CDH1, DNMT3A, FANCE, IGF2, MAP3K4, MYCN, NPM1, PMS2, RAD51C, SPOP, VHL

Column: 41598_2025_21559_MOESM1_ESM.docx-0-ROS1
Genes (13): ARID2, BRCA1, CDK12, ECT2L, FBXW7, IL7R, MDM2, MYD88, NRG1, POLD1, RB1, SRC, WT1

Column: 41598_2025_21559_MOESM1_ESM.docx-0-
Genes (13): ASXL1, BRCA2, CDKN2A, ENO1, FGFR4, KDM6A, MDM4, NF1, NT5C2, POLE, RHOA, STAT3, XPC
